Paper: PMC8224180
Source: Rummagene, which extracts columns of genes from supplementary tables. Genes are given as human symbols even where the study used another organism, and not in the table's order.

Column: main.nxml--Predictor; mmc2.docx-0-Predictor
Caption: remaining inflammatory markers were not significantly associated with antipsychotic response in this analysis (see **Table 2**)  Binary logistic regression predicting response to treatment (Responders vs Non-Responders) covarying for age, gender, BMI and current smoking statusIL-8IL-10IL-13IFN-γIL-6TCCC1inhibC5aFDIL12p70BbIL-4iC3bTNF-αIL-2C3hsCRPC4
Genes (10): C3, C4A, C5, ELP1, IL10, IL13, IL2, IL4, IL6, SFXN1
